Paper: PMC7131865
Gene lists read by software from the paper's tables and supplementary files (Rummagene). Names were converted to human gene symbols, whatever the organism studied; row order is not kept.

Column: CAM4-9-2462.nxml--Covariates
Caption: DNAH8, HERC2, NBEA, and RB1 were related to poor OS of HBV‐associated HCC (Table **4**)  The significant association of highly mutated genes with the OS of HBV‐related HCC patients based on Cox regression analysisAHNAKANK3APOBARID1Ac5orf42COL11A1COL12A1COL6A6CSMD3CUBNDNAH5DNAH8HECR2LRP1NBEAPCDH15RB1ZNF208
Genes (16): PCDH15 RB1 AHNAK CUBN APOB ARID1A ZNF208 ANK3 LRP1 DNAH5 CSMD3 COL12A1 DNAH8 COL11A1 COL6A6 NBEA
